Paper: PMC5950532
Gene lists read by software from the paper's tables and supplementary files (Rummagene). Names were converted to human gene symbols, whatever the organism studied; row order is not kept.

Column: ol-15-06-8556.nxml--Unnamed_0
Caption: was 11.16, and the sensitivity and specificity were 96.6 and 30.5%, respectively (Fig. 9A-H; **Table V**)  Expression of hub genes in The Cancer Genome Atlas databaseGeneEGFRRACE1ACAA1CATEHHADHPEX11ACAMK2GCAMK2D
Genes (7): CAMK2D ACAA1 CAT EGFR PEX11A CAMK2G EHHADH
